Gene lists read by software from the paper's tables and supplementary files (Rummagene). Names were converted to human gene symbols, whatever the organism studied; row order is not kept.

Genes (78): ELAVL2 KIF4B ADAM32 LCORL OTOL1 HLA-DRB1 HECA RAPGEF2 TAC1 ANKH SEMA6A KCNMB4 ADGRL3 PRR20B KCNJ2 ZNHIT6 TNIP3 FOLH1 HGF ZFP62 GPRC5B UTS2B PLXDC2 STARD13 MCM9 MLN ANKRD30B A1CF RAP2A SPRY2 ALLC TMPRSS11E NRXN1 VGLL2 CSMD3 MED14 SH3GL2 DMRTA1 LMX1B FBXO33 DCBLD2 HLA-DRA NDST4 NUP35 FAM133A REEP3 HLA-G ZNF596 GNAZ CDH9 PTPRD TP63 PKP2 NLGN1 CSMD1 HTR1B KPNA3 CCDC81 MYOM2 ZWINT HLA-DQB1 UST TAS2R38 ASCC3 PABPC4L UGT2B11 CDH7 MTCL1 OR4C16 CALCR PCDH10 PAPPA WDR1 XKR9 ONECUT2 LRRC4C GLDC FXYD7
Column: pone.0028250.s002.xls-Sheet1-Unnamed_6
Caption: **Table S2**  Homozygous deletions observed in all samples. (XLS)  Click here for additional data file

Genes (73): PXDNL SLIT2 ARAP2 MARCHF11 IMMP2L FSTL5 TRIM32 NUS1 UGT2B4 TRAM1L1 ASB3 CDH18 ELAVL2 CITED2 PRSS23 DTWD2 WSCD2 TAB2 CACNA2D1 PCDH18 KDM4C ERICH1 HLA-A CTNNA3 GRM7 MSC PYDC2 SGCD ID4 BCL11B TBL1XR1 HLA-DQA1 ZBTB43 TRPS1 LRFN5 ACP3 SYT10 SLC44A1 ADAM18 TECRL UGT2B15 DDX3X FAM187B MCPH1 TYRP1 IPO5 DKK1 SLITRK1 OR5D13 SLC3A1 GRIK2 ZNF626 HLA-DQA2 BTNL3 OR4C13 GPR139 DIAPH2 IRAK1BP1 ADAMTSL1 PABPC4L ASNS BLZF1 ODF2L CHODL COL8A1 ZNF804A ALK FBXO25 PTPRB ZNF518B GAB4 RFC3 FECH
Column: pone.0028250.s002.xls-Sheet1-Unnamed_9
Caption: **Table S2**  Homozygous deletions observed in all samples. (XLS)  Click here for additional data file

Paper: PMC3232202
